Paper: PMC10743411
Gene lists read by software from the paper's tables and supplementary files (Rummagene). Names were converted to human gene symbols, whatever the organism studied; row order is not kept.

Column: ijms-24-17249.nxml--Target
Caption: at 4 °C in the dark with a panel of antibodies, as presented in **Table 1**  Fluorochrome-conjugated monoclonal antibodies used for immunophenotypic analysisCD29CD34CD44CD45CD56CD73CD90CD105CD117
Genes (8): CD34, CD44, ITGB1, KIT, NCAM1, NT5E, PTPRC, THY1
